Paper: PMC5048024
Gene lists read by software from the paper's tables and supplementary files (Rummagene). Names were converted to human gene symbols, whatever the organism studied; row order is not kept.

Column: NP2016-6718763.nxml--Unnamed_2
Caption: higher than the baseline of overground walking speed (see 10-Meter Walk Test (10MWT) in **Table 1**  Participant characteristicsNeurological level of injuryC6T6T4C5T12C3C4T2T10
Genes (7): C5, CD1A, C6, C4A, C3, CD6, CD4
